Paper: PMC10642552
Source: Rummagene, which extracts columns of genes from supplementary tables. Genes are given as human symbols even where the study used another organism, and not in the table's order.

Column: CLT2-13-e12311-s001.docx-0-Cytokine; CLT2-13-e12311-s001.docx-1-Cytokine_plate_LLOQ; CLT2-13-e12311-s001.docx-2-Cytokine_plate_ULOQ
Caption: below the limit or exceeded the limit of quantification of the assay (Supplementary Table **S1**)  Supplementary Material  Click here for additional data file
Genes (29): IL3 IL13 CCL17 IL10 CCL7 CCL1 IL5 IL4 TNFSF10 KITLG IFNL2 IL7 TPO TSLP CXCL5 IL17A CCL13 VEGFA IL6 IL2 CXCL10 LIF IL15 IL9 CCL8 EGF FGF2 CCL5 CCL2
